Paper: PMC12205614
Source: Rummagene, which extracts columns of genes from supplementary tables. Genes are given as human symbols even where the study used another organism, and not in the table's order.

Column: mmc1.docx-0-Supplemental_Table_1_Sequences_of_qPCR_Primers_for_human_genes
Genes (19): BCAP31, FIS1, FUNDC1, HSPA9, ITPR1, ITPR2, ITPR3, MIGA2, OPA1, ORMDL3, PACS2, PARK7, PDZD8, RPS13, RYR2, SNAP23, VAPB, VDAC1, VDAC2
